Paper: PMC11732522
Gene lists read by software from the paper's tables and supplementary files (Rummagene). Names were converted to human gene symbols, whatever the organism studied; row order is not kept.

Column: main.nxml-Table_3-Cluster
Genes (8): C12orf57, C2, C3, C4A, C5, C6, C7, C9
